Source: Rummagene, which extracts columns of genes from supplementary tables. Genes are given as human symbols even where the study used another organism, and not in the table's order.

Genes (1360): A2M, AADAT, AANAT, ABL1, ACAA2, ACACA, ACACB, ACADL, ACAP2, ACAT1, ACAT2, ACMSD, ACOT12, ACOX1, ACSF3, ACVR1B, ACVR1C, ACVR2A, ACY1, ADA, ADH1A, ADH1B, ADH1C, ADH4, ADH6, ADH7, ADK, ADORA2A, AFDN, AFMID, AGXT, AGXT2, AK3, AKR1C4, AKT1, AKT1S1, AKT2, AKT3, ALDH2, ALDOA, ALDOB, ALK, ALKBH2, ALKBH3, ALOX12, ALOX15, ALOX5, AMDHD1, AMER1, AMH, AMPD1, AMPD2, AMPD3, ANGPT1, AOC1, AOC3, AOX1, AP2S1, APC, APH1B, APOA1, APOA2, APOA4, APOB, APOC2, APOC3, APOE, APOM, APRT, AR, ARF5, ARG1, ARID1A, ARID1B, ARID2, ARNT2, ARPC4, ASCL1, ASH1L, ASL, ASMT, ASNS, ASPA, ASPG, ASPNAT, ASS1, ASXL1, ATF4, ATF7, ATF7IP, ATG101, ATG2B, ATM, ATOX1, ATP5F1D, ATP5ME, ATP6V1F, ATR, ATRX, ATXN7, AXIN1, AXIN2, B2M, BAD, BAIAP3, BAMBI, BAP1, BAX, BCL2, BCL2A1, BCL2L1, BCOR, BDNF, BHMT, BHMT2, BID, BIRC3, BIRC7, BLK, BMP2, BMP4, BMP5, BMP6, BMP7, BMP8A, BMPR1B, BNIP3, BRAF, BRCA1, BRCA2, BRCC3, BRIP1, BTK, BUB1, BUB1B, CA12, CA9, CAB39, CACNA1A, CACNA1C, CACNA1D, CACNA1E, CACNA1G, CACNA1H, CACNA2D1, CACNA2D2, CACNA2D3, CACNA2D4, CACNB2, CACNB3, CACNB4, CACNG1, CACNG2, CACNG3, CACNG4, CACNG6, CACNG7, CAD, CALML3, CALML5, CALML6, CAMK2B, CAPN2, CARD11, CASP10, CASP12, CASP3, CASP7, CASP8, CASP9, CAT, CBL, CBLC, CBR4, CCL13, CCL19, CCL4, CCL5, CCNA1, CCNA2, CCNB1, CCNB2, CCNB3, CCND1, CCND2, CCND3, CCNE1, CCNE2, CCNO, CCR7, CD14, CD163, CD180, CD19, CD209, CD244, CD247, CD27, CD274, CD276, CD28, CD36, CD3D, CD3E, CD3G, CD4, CD40, CD40LG, CD6, CD63, CD68, CD84, CD8A, CD8B, CDA, CDC14A, CDC14B, CDC20, CDC25A, CDC25B, CDC25C, CDC6, CDC7, CDCA5, CDCA8, CDH1, CDK2, CDK4, CDK6, CDK9, CDKN1A, CDKN1B, CDKN1C, CDKN2A, CDKN2B, CDKN2C, CDKN2D, CEACAM3, CEBPA, CEBPE, CENPA, CHAD, CHEK1, CHEK2, CHMP2A, CHMP6, CHUK, CIC, CLCF1, CLOCK, CLSPN, CMKLR1, CNTFR, COL11A1, COL11A2, COL1A1, COL1A2, COL24A1, COL27A1, COL2A1, COL3A1, COL4A1, COL4A3, COL4A4, COL4A5, COL4A6, COL5A1, COL5A2, COL6A1, COL6A3, COL6A6, COMP, COPS6, COX14, COX4I1, COX5A, COX5B, COX6A1, COX6B1, COX7B, COX7C, COX8A, COXFA4, CPA3, CPS1, CPT1A, CREB3L1, CREB3L3, CREB3L4, CREB5, CREBBP, CRLF2, CS, CSF1R, CSF2, CSF3, CSF3R, CTCF, CTLA4, CTNNB1, CTPS1, CTSA, CTSD, CTSL, CTSS, CTSW, CTSZ, CUL1, CXCL8, CXCL9, CXCR6, CXXC4, CYBB, CYLD, CYP1A1, CYP1A2, CYP1B1, CYP4A11, CYP4A22, CYP8B1, D2HGDH, DAO, DAXX, DCK, DDB2, DDC, DDIT3, DDIT4, DEPTOR, DERA, DGLUCY, DGUOK, DKK1, DKK2, DKK4, DLL1, DLL3, DLL4, DMGDH, DNMT1, DNMT3A, DTL, DTX1, DTX3, DTX4, DUOX1, DUOX2, DUSP10, DUSP2, DUSP4, DUSP5, DUSP6, DUSP8, E2F1, E2F5, ECHS1, EEA1, EFNA1, EFNA2, EFNA3, EFNA4, EFNA5, EGF, EGFR, EHHADH, EIF4EBP1, EME1, ENDOG, ENO1, ENO3, EOMES, EP300, EPC1, EPHA2, EPO, EPOR, ERBB2, ERCC2, ERCC6, ERN1, ETS2, ETV1, ETV4, ETV7, EXO1, EYA1, EZH2, FAAP24, FABP5, FAH, FAHD1, FANCA, FANCB, FANCC, FANCD2, FANCE, FANCF, FANCG, FANCI, FANCL, FAS, FASLG, FASN, FBP1, FBXW7, FCAR, FCRL2, FDX1, FDXR, FEN1, FGF1, FGF10, FGF11, FGF12, FGF13, FGF14, FGF16, FGF17, FGF18, FGF19, FGF2, FGF20, FGF21, FGF22, FGF23, FGF3, FGF4, FGF5, FGF6, FGF7, FGF8, FGF9, FGFR1, FGFR2, FGFR3, FGFR4, FH, FLNA, FLNC, FLT1, FLT3, FN1, FNIP1, FNIP2, FOLH1, FOLR1, FOLR3, FOS, FOSL1, FOXL2, FOXM1, FOXO4, FOXP3, FPR1, FST, FTCD, FUBP1, FUT8, FZD10, FZD2, FZD3, FZD7, FZD8, FZD9, G6PC1, GABARAP, GAD1, GADD45A, GADD45B, GADD45G, GADL1, GAPDH, GAPDHS, GAPVD1, GART, GAS1, GATA1, GATA2, GATA3, GATM, GBA1, GCDH, GCK, GCLC, GDA, GDF6, GHR, GLI1, GLI3, GLRX, GLS, GLS2, GLUD1, GLUL, GLYAT, GLYCTK, GMPR, GMPR2, GMPS, GNA11, GNAQ, GNAS, GNG12, GNG4, GNG7, GNGT1, GNLY, GNS, GOT1, GOT2, GPC4, GPI, GPS1, GPT, GPX1, GPX4, GRAP2, GRB2, GRIA3, GRIN1, GRIN2A, GRIN2B, GSK3B, GTF2H3, GTSE1, GUSB, GYS2, GZMA, GZMB, GZMH, H2AX, H3-3A, H3-5, H3C10, H3C2, H3C8, H6PD, HAAO, HACD2, HADH, HDAC1, HDAC10, HDAC11, HDAC2, HDAC4, HDAC5, HDAC6, HDC, HELLS, HERC1, HES1, HES5, HEXA, HEXB, HGF, HHEX, HHIP, HIF1A, HIF3A, HJURP, HK1, HK2, HK3, HLA-A, HLA-C, HLA-DQA1, HLA-DRB1, HLA-E, HMGA1, HMGA2, HMOX1, HNF1A, HNF4A, HOXA10, HOXA11, HOXA9, HPD, HPGD, HPRT1, HRAS, HSD11B1, HSD17B8, HSF1, HSF2, HSP90B1, HSPA1A, HSPA2, HSPA4, HSPA6, HSPB1, HSPE1, IBSP, ICOS, ID1, ID2, ID4, IDH1, IDH2, IDH3A, IDH3B, IDH3G, IDNK, IDO1, IDO2, IFNA17, IFNA2, IFNA7, IFNG, IGF1, IGF1R, IGFBP3, IKBKB, IKBKG, IL10, IL11, IL11RA, IL12A, IL12B, IL12RB2, IL13, IL13RA2, IL15, IL19, IL1A, IL1B, IL1R1, IL1R2, IL1RAP, IL2, IL20RA, IL20RB, IL21R, IL22RA1, IL22RA2, IL23A, IL23R, IL24, IL2RA, IL2RB, IL3, IL3RA, IL4, IL4I1, IL5RA, IL6, IL6R, IL7, IL7R, IMPDH1, IMPDH2, INHBA, INHBB, INMT, INSR, IRAK2, IRAK3, IRF1, IRF4, IRS1, ITCH, ITGA1, ITGA11, ITGA2, ITGA3, ITGA6, ITGA7, ITGA8, ITGA9, ITGAM, ITGB1, ITGB2, ITGB3, ITGB4, ITGB5, ITGB6, ITGB7, ITGB8, ITK, JAG1, JAG2, JAK1, JAK2, JAK3, JUN, KANSL1, KAT2B, KAT6A, KDM3B, KDM5C, KDM6A, KEAP1, KIF2C, KIR3DL3, KIT, KITLG, KLF4, KLRB1, KLRD1, KLRK1, KMO, KMT2A, KMT2C, KMT2D, KMT2E, KPNA2, KRAS, KRT1, KYAT1, KYAT3, KYNU, L2HGDH, LAG3, LAMA1, LAMA3, LAMA4, LAMA5, LAMB1, LAMB3, LAMB4, LAMC1, LAMC2, LAMC3, LAMTOR2, LAMTOR4, LAMTOR5, LAT, LCK, LDHA, LDHB, LDHC, LEF1, LEFTY1, LEFTY2, LEP, LEPR, LFNG, LIF, LIFR, LIG4, LRP2, LTA, LTA4H, LTB, LTBP1, LTC4S, LY86, LY96, MAD2L2, MAML2, MAP1LC3B, MAP2K1, MAP2K2, MAP2K3, MAP2K4, MAP2K6, MAP3K1, MAP3K12, MAP3K13, MAP3K14, MAP3K20, MAP3K5, MAP3K8, MAPDA, MAPK1, MAPK10, MAPK12, MAPK3, MAPK8, MAPK8IP1, MAPK8IP2, MAPK9, MAPKAP1, MAPT, MAT1A, MAT2A, MCAT, MCM2, MCM4, MCM5, MCM7, MDC1, MDM2, ME2, MECOM, MED12, MEN1, MET, MFNG, MGMT, MGST3, MKI67, MLF1, MLH1, MLLT3, MLST8, MLYCD, MMP3, MMP7, MMP9, MNAT1, MPC1, MPC2, MPL, MPO, MRAS, MS4A1, MS4A2, MS4A4A, MSH2, MSH6, MSRB2, MTF1, MTOR, MUTYH, MYB, MYBL1, MYBL2, MYC, MYCL, MYCN, MYD88, NAALAD2, NADK, NADK2, NAGLU, NASP, NBN, NCAPH, NCOA2, NCOR1, NCR1, NDC1, NDUFA1, NDUFA11, NDUFA12, NDUFA13, NDUFA2, NDUFA3, NDUFA6, NDUFA7, NDUFB1, NDUFB10, NDUFB11, NDUFB2, NDUFB4, NDUFB7, NDUFB8, NDUFS7, NDUFS8, NEDD8, NEU1, NF1, NF2, NFAT5, NFATC1, NFE2L2, NFKB1, NFKB2, NFKBIA, NFKBIZ, NFS1, NGF, NGFR, NKD1, NKG7, NME1, NME2, NOD2, NODAL, NOG, NOS1, NOS2, NOS3, NOTCH1, NOTCH2, NOTCH3, NOX1, NOX3, NOX4, NPM1, NPM2, NPR1, NPR2, NQO1, NR2F1, NR4A1, NR4A3, NRAS, NRF1, NSD1, NSD2, NSD3, NT5E, NTF3, NTHL1, NTRK1, NTRK2, NUMBL, NUP205, NUP62, NUPR1, OAT, ODC1, OGDH, OGDHL, OSM, OTC, PAH, PAK3, PAK5, PAX3, PAX5, PAX8, PBRM1, PBX1, PBX3, PCK1, PCK2, PCLAF, PCNA, PDCD1, PDCD1LG2, PDGFA, PDGFB, PDGFC, PDGFD, PDGFRA, PDGFRB, PDHA1, PDK1, PDK2, PDK3, PDK4, PDP1, PDPK1, PEBP1, PEMT, PFKFB1, PFKL, PFKM, PGAM2, PGD, PGF, PGK1, PGM2, PHF6, PHGDH, PIK3C2A, PIK3CA, PIK3CB, PIK3CD, PIK3CG, PIK3R1, PIK3R2, PIK3R3, PIK3R4, PIK3R5, PIM1, PITX2, PKLR, PKM, PKMYT1, PLA1A, PLA2G10, PLA2G15, PLA2G2A, PLA2G3, PLA2G4A, PLA2G4C, PLA2G4E, PLA2G4F, PLA2G5, PLAT, PLAU, PLCB1, PLCB4, PLCE1, PLCG1, PLCG2, PLD1, PLK1, PML, PNOC, PNP, POLB, POLD1, POLD4, POLE, POLE2, POLR2D, POLR2H, POLR2J, PPARG, PPARGC1A, PPAT, PPM1A, PPP2CB, PPP2R1A, PPP2R2B, PPP2R2C, PPP3CA, PPP3CB, PPP3CC, PPP3R1, PPP3R2, PRDM1, PRDX1, PRDX5, PRF1, PRIM1, PRIM2, PRKAA1, PRKAA2, PRKAB1, PRKAB2, PRKACA, PRKACB, PRKACG, PRKAG1, PRKAG2, PRKAR1B, PRKAR2A, PRKAR2B, PRKCA, PRKCB, PRKCG, PRKDC, PRKN, PRKX, PRL, PRLR, PRMT8, PRODH2, PROM1, PRPS1, PRR5, PSAT1, PSMA3, PSMA7, PSMB1, PSMB10, PSMB3, PSMC1, PSMD13, PSME2, PSPH, PTCH1, PTCRA, PTEN, PTGER4, PTGES, PTGS1, PTGS2, PTK2, PTK6, PTPN11, PTPN5, PTPRC, PTPRR, PTTG2, PUDP, PYCR1, PYCR2, PYCR3, RAC1, RAC2, RAC3, RAD21, RAD50, RAD51, RAD51AP1, RAD52, RAF1, RANBP2, RASA4, RASAL1, RASGRF1, RASGRF2, RASGRP1, RASGRP2, RB1, RB1CC1, RBBP5, RBKS, RBP4, RBX1, RELA, RELN, REST, RET, RFC3, RFC4, RGN, RHOA, RICTOR, RIMKLA, RIMKLB, RIN1, RNF43, RPA3, RPIA, RPL23, RPLP0, RPS27A, RPS6KA1, RPS6KA5, RPS6KA6, RPS6KB1, RPS6KB2, RPTOR, RRAGC, RRAS2, RRM1, RRM2, RUNX1, RUNX1T1, RUNX2, RXRG, S100A1, S100A12, SCD, SDHB, SDHC, SDS, SDSL, SEC13, SELENOK, SEM1, SERINC1, SERINC2, SERINC3, SERINC5, SETBP1, SETD2, SF3B1, SFN, SFRP1, SFRP2, SFRP4, SGK2, SH2D1A, SHC1, SHC2, SHC3, SHC4, SHMT1, SHMT2, SIGLEC5, SIN3A, SIRT4, SIX1, SKP1, SKP2, SLC16A1, SLC16A11, SLC16A13, SLC16A2, SLC16A3, SLC16A6, SLC16A7, SLC16A8, SLC1A5, SLC25A1, SLC27A1, SLC2A1, SLC2A14, SLC2A3, SLC2A5, SLC2A6, SLC2A8, SLC3A1, SLC3A2, SLC6A12, SLC6A18, SLC6A19, SLC7A11, SLC7A5, SLC7A9, SMAD2, SMAD3, SMAD4, SMAD9, SMARCA4, SMARCB1, SMC1A, SMC1B, SMC3, SMO, SNF8, SOCS1, SOCS2, SOCS3, SOD1, SOD2, SOD3, SOS1, SOS2, SOST, SOX17, SOX2, SOX9, SP1, SPIB, SPOP, SPP1, SPRY1, SPRY2, SPRY4, SQSTM1, SREBF1, SREBF2, SRM, SRR, SRSF2, SSX1, STAG2, STAM2, STAT1, STAT3, STAT4, STAT5A, STAT6, STK11, STK3, STMN1, SUV39H2, SYK, TALDO1, TBK1, TBL1XR1, TBX21, TBXAS1, TCF3, TCF7L1, TCL1A, TCL1B, TDO2, TECR, TELO2, TET2, TF, TFAM, TFDP1, TFRC, TGFB1, TGFB2, TGFB3, TGFBR2, TH, THBS1, THBS2, THBS4, THEM4, TIAM1, TIGAR, TIGIT, TIMELESS, TK1, TK2, TKT, TLR10, TLR2, TLR4, TLR7, TLX1, TMPRSS2, TNC, TNF, TNFAIP3, TNFRSF10A, TNFRSF10B, TNFRSF10C, TNFRSF10D, TNFRSF17, TNFRSF4, TNFSF10, TNN, TNR, TP53, TP63, TPH1, TPO, TPR, TPX2, TRAF1, TRAF6, TRAF7, TRAT1, TSC1, TSHR, TSLP, TSPAN7, TTK, TTPA, TTR, TXN, TXN2, TXNRD1, TYMP, TYMS, U2AF1, UBE2C, UBE2T, UCK1, UCK2, UCKL1, UMPS, UPP1, UPP2, UQCR10, UQCR11, UQCRQ, USP8, UTY, VEGFA, VEGFC, VEGFD, VHL, VPS28, WASHC4, WDR45, WEE1, WIF1, WNT1, WNT10A, WNT10B, WNT11, WNT16, WNT2, WNT2B, WNT3, WNT4, WNT5A, WNT5B, WNT6, WNT7A, WNT7B, WRN, WT1, XDH, XPA, XRCC2, XRCC4, YWHAZ, ZAP70, ZBTB16, ZBTB32, ZIC2, ZNF100, ZNF136, ZNF253, ZNF254, ZNF43, ZNF610, ZNF675, ZNF682, ZNF708, ZNF85, ZNF91, ZNF93
Column: pone.0294297.s001.csv--gene_id
Caption: changes across a panel of oesophageal cancer cell lines using the NanoString nCounter platform **S1 Table**  Nanostring differential expression data.Elesclomol 200nM vs DMSO.(CSV)  Click here for additional data file

Paper: PMC10712875
